Paper: PMC8119308
Gene lists read by software from the paper's tables and supplementary files (Rummagene). Names were converted to human gene symbols, whatever the organism studied; row order is not kept.

Column: v1.xml-Table_1-Gene
Genes (5): CRHR1 NR3C2 GAPDH BDNF CRHR2
